Paper: PMC5244589
Gene lists read by software from the paper's tables and supplementary files (Rummagene). Names were converted to human gene symbols, whatever the organism studied; row order is not kept.

Column: 12882_2017_Article_440.nxml--Name
Caption: reaction components included 10 μL QuantiTect Probe PCR mastermix (Qiagen), 4 μL RNase free H**2**  Details of primer and probe sequencesGCLCKIM1GSTM1KLK1CYP2D6CYP2C19IGFBP1IGFBP3FN1G6PDB2MGAPDH
Genes (12): B2M, CYP2C19, CYP2D6, FN1, G6PD, GAPDH, GCLC, GSTM1, HAVCR1, IGFBP1, IGFBP3, KLK1
